Paper: PMC11018620
Gene lists read by software from the paper's tables and supplementary files (Rummagene). Names were converted to human gene symbols, whatever the organism studied; row order is not kept.

Column: 41408_2024_1038_MOESM1_ESM.pdf-0-Unnamed_0
Genes (5): TRMT5 NSUN2 TARBP1 ID1 TRMT1
